Paper: PMC8392441
Gene lists read by software from the paper's tables and supplementary files (Rummagene). Names were converted to human gene symbols, whatever the organism studied; row order is not kept.

Column: cancers-13-03922.nxml--HUGO_Symbol; cancers-13-03922.nxml--Ensembl_ID
Caption: significantly associated with late metastatic recurrence in CB572 and/or CB482 data sets (Figure 4A, **Table 1**)  Quiescence-Associated Genes with High Functional and Prognostic SignificanceENSG00000271503ENSG00000136999ENSG00000140937ENSG00000065618ENSG00000187474ENSG00000134240ENSG00000115461ENSG00000129455ENSG00000257335ENSG00000215182ENSG00000135114ENSG00000104368ENSG00000122420ENSG00000073756ENSG00000080031ENSG00000155093ENSG00000134321ENSG00000197249ENSG00000196136ENSG00000106366ENSG00000173535ENSG00000110002
Genes (22): CCL5 CCN3 CDH11 COL17A1 FPR3 HMGCS2 IGFBP5 KLK8 MGAM MUC5AC OASL PLAT PTGFR PTGS2 PTPRH PTPRN2 RSAD2 SERPINA1 SERPINA3 SERPINE1 TNFRSF10C VWA5A
